Gene lists read by software from the paper's tables and supplementary files (Rummagene). Names were converted to human gene symbols, whatever the organism studied; row order is not kept.

Genes (114): TADA2A, RPL35, PIKFYVE, UBE4B, RPS6, KTI12, RPS23, EIF3J, DOLPP1, RPE, NFAT5, RPL22L1, DUSP12, CCNB1, ZNHIT1, ISCA2, MN1, LBR, SAMD4B, GSK3A, RPLP1, RPL9, SUPT4H1, TRMT10A, CFDP1, MUS81, SSRP1, KAT2B, ING3, LTN1, UMPS, ATP6V0A1, UBE2A, PPP6C, RPL34, TENT4A, NOL7, ATXN2, CUL2, RARS2, IDH3A, LSM6, ATAD5, EGR1, ZNF593, GIN1, STIP1, SLC7A6OS, CEP290, CNOT4, BRSK1, SFXN5, VPS33A, MRTO4, WDR44, VDAC3, FOXK2, SRSF4, THNSL2, PGD, WDFY3, SRPK1, CLCN5, MAP1A, MAPK7, DOHH, MRPL2, NCBP1, FARS2, RPL37, RPL31, GPATCH4, EPS15, DSPP, EIF4G1, PFDN5, SLC25A15, RRP8, DLAT, RPL18A, PA2G4, SNX33, SLC25A38, SETD2, USP10, NAA10, FA2H, PPCDC, MTX1, YWHAE, GAPDH, CCNB3, ISCA1, NCOR2, CCDC88A, MUC17, TKT, IP6K2, NUP107, ATP5PO, PGC, ATP7B, MYO18A, HUWE1, PPP6R1, DNAJC2, PLS3, RPL14, ATP6V0B, MTHFD1, BUD31, SRCAP, DMXL1, DSCC1
Column: pone.0005830.s002.xls-Sheet1-Ortholog
Caption: resistant to DOX and displayed rapid growth during initial DOX screening on YPD (Supplementary **Table S2**)  Yeast diploid deletion mutants that show reduced (slow) growth in response to doxorubicin. Table listing diploid yeast gene deletions that have a slow growth rate when exposed to doxorubicin. Deletion strains were scored 1–2 with 1 being the least inhibited and 2 being more inhibited when exposed to doxorubicin (see text Results section for complete description). Zymocin sensitivity of diploid deletion strains has been described in Table S1. Cross sensitivity to IR (bold) has been indicated for the diploid deletion strains. Cross sensitivity of haploid deletion strains to doxorubicin, G1 size control and oxidative damage are identical to that described in Table S1. Gene function, cellular component location of protein products, human orthologs and associated P-values are identical to that described in Table S1.(0.10 MB XLS)  Click here for additional data file

Genes (143): DARS2, RAD51D, RPLP1, ATP6V1D, RPL12, IP6K3, PUS7, RPS4X, CNOT6, WDR87, PCID2, RPL37A, RPS11, FPGS, ACTR5, HHATL, SMARCD1, SMARCC2, MCM3AP, ZDHHC17, YARS2, FBXL20, CDK12, MARS2, ANKRD26, ACO2, USP8, VPS18, INO80C, LSM1, NAA25, AKAP9, BTF3L4, PIK3C3, ATP6V1E1, ATP6V0C, RPS10, CSNK2B, CLTA, EIF5B, RPL35, ATP6V0D1, ALDH18A1, DSPP, SH3PXD2B, DDX6, RPL27, MLLT3, RACK1, RNF10, CDK2, PGAP3, RRM2, HNRNPR, WDHD1, ATP6V1C1, NSFL1C, MAP3K3, SUPV3L1, ASF1A, ANAPC10, RPL13, THOC2, AK2, FLG, MUC7, PITX1, XPO5, ADSS1, SIN3A, PSAT1, LBR, RAD52, POLR1E, RAD50, WDR5, SACM1L, TOP3A, BUD23, PATL1, FEM1C, BAZ1A, PRKAA1, TRIAP1, CYLC1, PIAS4, HSPD1, SOD1, PSPH, FAM135A, ANKZF1, POLR2I, PUS1, AAK1, RRM1, PLCD4, ARHGAP6, PASK, KMT2E, NUCLEOLIN, RAD51, PPOX, EARS2, PFKFB3, SMARCA2, HLTF, ATP6V1B2, H4C1, RPL18A, SLC9D1, MTIF2, SLC7A14, RAD54L, PDXK, TSR2, LSM7, PPM1B, ERGIC2, POLG, NCBP2, CHEK1, MUC21, H2AZ2, YEATS4, CNOT3, TGS1, CNOT8, ANKRD12, PPP2R5D, ATP6V1G1, HSPA8, DNAJB1, STK38L, HEMK2, RAD51B, ADH1B, TNRC6A, ATP6V1H, SREK1, SLMAP, HRNR, DDX31, ATP6V1F
Column: pone.0005830.s001.xls-Sheet1-Ortholog
Caption: no growth inhibition on 25 µg/ml DOX. These were scored as a “1” (Supplementary **Table S1**)  Yeast diploid deletion mutants hypersensitive to the lethal effects of doxorubicin with associated sensitivity to the toxin zymocin. Doxorubicin hypersensitivity in the diploid deletion strains was scored from 1–3 (complete description in Results section of text) with 1 being the least sensitive and 3 the most sensitive. Sensitivity to zymocin in the diploid deletion strains was scored 1–3 with 1 being the least sensitive and 3 being the most sensitive (see complete description in Results section of text). Diploid deletions that are cross sensitive to ionizing radiation (IR) have been indicated in bold. References that describe haploid deletion strains that are sensitive to doxorubicin, are defective in G1 cell size control and cross sensitive to oxidative damaging agents are described in the text (see Results section for detailed description). Human orthologs and associated P-values were determined by protein BLAST analysis. Yeast protein sequences were obtained from SGD and BLAST analysis was used to identify orthologs within the human reference protein database at NCBI. Gene functions and cellular component of corresponding yeast proteins were obtained from SGD.(0.11 MB XLS)  Click here for additional data file

Paper: PMC2688081
